Paper: PMC11099061
Source: Rummagene, which extracts columns of genes from supplementary tables. Genes are given as human symbols even where the study used another organism, and not in the table's order.

Column: 41598_2024_Article_61770.nxml-Table_3-PPI
Genes (20): TLR4, NFE2L2, VEGFA, SRC, MAPK3, CASP3, IL6, F2, ALB, ACE, IL10, NOS3, IL1B, HMOX1, MMP9, PIK3CA, AKT1, PLG, TNF, PTGS2

Column: 41598_2024_Article_61770.nxml-Table_3-Unnamed_4
Genes (20): NFE2L2, HMOX1, APP, TLR4, CASP3, IL1B, MAPK3, MMP9, TNF, AKT1, VEGFA, PTGS2, SRC, PIK3CA, NOS3, F2, IL6, JAK2, ALOX5, NOS2

Column: 41598_2024_61770_MOESM1_ESM.docx-0-Symbol
Genes (53): PSEN1, SELP, REN, ALB, PDE4D, SCN5A, SELE, AGTR1, PIK3C2A, HMOX1, SERPINE1, PIK3CA, P2RY12, NOS3, CASP3, CYP2C19, ICAM1, APOB, SRC, PLA2G7, NFE2L2, F10, TLR4, NOS2, MAPK3, ACE, ALOX5, PLG, JAK2, MYLK, IL10, ALOX5AP, HMGCR, TNF, F2, MMP9, EDNRA, TTR, MAPT, BCL2, IL6, PON1, PTGS2, F7, MMP3, VCAM1, F3, VEGFA, PRKCH, AKT1, HIF1A, IL1B, APP
